Paper: PMC6021500
Source: Rummagene, which extracts columns of genes from supplementary tables. Genes are given as human symbols even where the study used another organism, and not in the table's order.

Column: fendo-09-00314.nxml--Nomenclature_older_names_in_brackets
Genes (7): CCL15, CCL2, CCL20, CXCL1, CXCL12, CXCL16, CXCL8
